Paper: PMC8780934
Source: Rummagene, which extracts columns of genes from supplementary tables. Genes are given as human symbols even where the study used another organism, and not in the table's order.

Column: BTM2-7-e10250-s007.docx-0-Symbol
Caption: identified to be unchanged. Fifty‐eight were expressed highly in the mito‐transferred Y74‐ADSCs CM (Table **S1**)  Table S1 List of 58 highly expressed proteins in mito‐transferred Y74‐ADSCs CM as compared to control Y74‐ADSCs CM (log2FC > 2)  Click here for additional data file
Genes (20): TXNRD1, PPIA, PLEC, ALCAM, FLNC, SEMA7A, LMNA, EZR, FLNB, SPTAN1, TLN1, ANPEP, ACTN1, FLNA, ENO1, TAGLN, MMP14, EEF2, HNRNPA2B1, TAGLN2

Column: BTM2-7-e10250-s007.docx-1-Symbol
Genes (25): LMO7, THBS1, CFL1, DPYSL2, PFN1, MYL9, SPTBN1, EEF1A1, HLA-A, CTSD, MMP3, YWHAZ, HNRNPA1, LRP1, S100A11, S100A10, RRBP1, PKM, YWHAB, SERPINE1, MYL12B, TPI1, MSN, VCL, IQGAP1

Column: BTM2-7-e10250-s007.docx-2-Symbol
Genes (13): PRDX1, SERPINH1, PALM2AKAP2, ACLY, CSPG4, STIP1, GDI2, UBA1, SUMF2, FASN, YWHAQ, GLUD1, MAP4
